Paper: PMC9520617
Gene lists read by software from the paper's tables and supplementary files (Rummagene). Names were converted to human gene symbols, whatever the organism studied; row order is not kept.

Column: Table_1.xlsx-Sheet1-Gene
Caption: from the literature and GSEA database (http://www.gsea-msigdb.org/gsea/login.jsp) were obtained for 40 m7G-related genes ( **Supplementary Table 1**)  Forty m7G methylation-related genes  Click here for additional data file
Genes (40): CYFIP1, NUDT7, DCP2, EIF4E2, WDR4, NUDT10, LARP1, IFIT5, EIF4E, EIF4G3, DCPS, EIF4E1B, EIF4A1, CYFIP2, MIF4GD, SLBP, NUDT4B, NUDT4, NCBP1, EIF4E3, LSM1, NCBP2, NUDT16, EIF4G1, BUD23, RNGTT, METTL1, GEMIN5, RNMT, SNUPN, NUDT1, AGO2, NCBP2L, NUDT5, EIF3D, NCBP3, NUDT11, NCK1, NUDT16L1, NUDT3
